Paper: PMC5015277
Gene lists read by software from the paper's tables and supplementary files (Rummagene). Names were converted to human gene symbols, whatever the organism studied; row order is not kept.

Column: JAH3-5-e003506.nxml--TNF_Regulator
Caption: Biotechnology Information Gene Expression Omnibus (GEO) Datasets collection was used to access transcriptome data (GSE**5**)  Regulated Rat AV Genes also Expressed in Human Diseased AVACP5ADAMTS9ANGPT2CCR5CD74CHST1CLDN5CXCR4HLA‐DQA1HLA‐DQB1HLA‐DRAHLA‐DRB1IGFBP3KCNE3KDRLYVE1PDK1PTP4A3STC1TGM2
Genes (16): ADORA2A ANGPT2 APLN BDNF CCR5 CXCR4 EFNA1 IGFBP3 IL1B KDR LYVE1 NR5A2 PECAM1 PLK2 SLC2A1 VEGFA

Column: JAH3-5-e003506.nxml--Vegf_Regulator
Genes (12): ADORA2A ANGPT2 APLN CXCR4 DLL4 EFNA1 IGFBP3 KDR LYVE1 NR5A2 PECAM1 VEGFA

Column: JAH3-5-e003506.nxml--HIF1A_Regulator
Genes (9): APLN BDNF CCR5 CXCR4 DLL4 IGFBP3 IL1B SLC2A1 VEGFA

Column: JAH3-5-e003506.nxml--FGF2_Regulator
Genes (10): ANGPT2 BDNF CXCR4 DLL4 IGFBP3 IL1B KDR LYVE1 SLC2A1 VEGFA

Column: JAH3-5-e003506.nxml--NF_κB_Regulator
Genes (9): BDNF CXCR4 EFNA1 IL1B KDR PECAM1 PLK2 SLC2A1 VEGFA

Column: JAH3-5-e003506.nxml--Unnamed_3
Genes (16): ACP5 ADAMTS9 ANGPT2 CCR5 CD74 CHST1 CLDN5 CXCR4 IGFBP3 KCNE3 KDR LYVE1 PDK1 PTP4A3 STC1 TGM2
